Gene lists read by software from the paper's tables and supplementary files (Rummagene). Names were converted to human gene symbols, whatever the organism studied; row order is not kept.

Genes (6): ACTB, CTNNB1, HPRT1, GAPDH, CDH1, VIM
Column: 41598_2023_Article_30016.nxml--Name
Caption: Costar® plates. Cells were either exposed or not exposed to e-liquid. RNA was extracted **2**  Primers used in this study to evaluate gene expression by quantitative RT-PCRCDH1VIMCTNNB1HPRTGAPDHACTB

Paper: PMC9971414
